Paper: PMC3448817
Source: Rummagene, which extracts columns of genes from supplementary tables. Genes are given as human symbols even where the study used another organism, and not in the table's order.

Column: v1.xml-Table_2-Gene
Genes (5): KCNA5, KCNQ1, NKX2-5, NPPA, SCN5A
